Paper: PMC8264426
Gene lists read by software from the paper's tables and supplementary files (Rummagene). Names were converted to human gene symbols, whatever the organism studied; row order is not kept.

Column: fonc-11-614462.nxml--Function
Caption: 12 for hepatocellular carcinoma, 10 for colorectal cancer, and two for pancreatic cancer ( **Table 1**)  Description of circRNAs in digestive system tumorsTSOncogeneRAB3IPSETD2RanGAP1NRIP1RAP1GAPKIAA1244CLK1ETV6KDM1BAKT3MMP2SNX27TRAPPC6ATNFRSF1APTGR1CDR1GCLMPNNTMEM128PACRGLLONP2FMN2FCHSD2IFT80IARS
Genes (23): AKT3 ARFGEF3 CLK1 ETV6 FCHSD2 FMN2 GCLM IARS1 IFT80 KDM1B LONP2 MMP2 NRIP1 PACRGL PNN PTGR1 RAB3IP RAP1GAP SETD2 SNX27 TMEM128 TNFRSF1A TRAPPC6A

Column: Table_1.xlsx-Table_S1-Unnamed_2
Caption: tool was used to create graphs for the KEGG and GO analyses (20, 21). **S1**  Click here for additional data file
Genes (27): ABCC1 AKT3 ARFGEF3 CLK1 ETV6 FCHSD2 FMN2 GCLM IARS1 IFT80 KDM1B LONP2 MMP2 NRIP1 PACRGL PDE8A PNN PTGR1 RAB3IP RAP1GAP SETD2 SHKBP1 SNX27 TMEM128 TNFRSF1A TRAPPC6A UHRF1

Column: Table_1.xlsx-Table_S6-Unnamed_1
Caption: tool was used to create graphs for the KEGG and GO analyses (20, 21). **S1**  Click here for additional data file
Genes (1039): ABAT ABCA13 ABCC4 ABCD1 ABCF2 ABHD5 ABL1 ACAA2 ACACA ACACB ACADSB ACE ACER3 ACLY ACOT9 ACOX1 ACSL4 ACSS2 ACVR1C ACVRL1 ADAM17 ADAM33 ADAMTS1 ADAMTS16 ADAMTS2 ADAMTS6 ADAMTSL1 ADAP2 ADAR ADCY3 ADCY9 ADD2 ADGRG1 ADGRG6 ADRB3 AGPAT4 AGPAT5 AHR AIF1L AKR1B10 ALDH3B2 ALDH8A1 AMOTL1 ANAPC7 ANK2 ANKRD13B ANKRD13D ANKRD22 ANKRD52 ANKRD53 ANP32E ANPEP ANTXR1 ANTXR2 APBB1 APCDD1L APOL1 AQP1 ARFGAP1 ARFGEF3 ARHGEF1 ARID3A ARMC10 ARRDC4 ASXL1 ATAD2 ATAD3A ATF3 ATP5MC1 ATP6V1C1 ATP8B2 ATRNL1 AURKA B4GALNT3 BACE2 BACH2 BARX2 BBC3 BCAT1 BCL9L BHLHA15 BID BIRC5 BLTP3A BMF BRINP2 BSN BTG2 BTN3A2 BTNL9 C10orf88 C1QTNF2 C1orf115 C1orf116 C1orf210 C2 C21orf58 C3orf62 C4BPB CA12 CACNA1C CACNB4 CAD CALHM5 CALN1 CALU CAMK2G CAMKV CAPN13 CAPN15 CAPN6 CARD8 CARMIL1 CASK CASP7 CBFA2T2 CBX3 CCBE1 CCDC18 CCDC68 CCDC9B CCL16 CCNE2 CCNF CCNO CCNYL1 CCT3 CCT6A CD160 CD1D CD247 CD27 CD276 CD36 CD44 CDA CDC14A CDC25A CDC50B CDC6 CDCA4 CDH13 CDH6 CDHR3 CDK4 CDKL2 CDKN3 CDO1 CEACAM5 CEACAM6 CEL CELSR1 CENPM CENPN CENPP CEP152 CEP43 CES3 CGNL1 CHCHD3 CHD7 CHEK1 CHRDL1 CHST6 CIT CKAP4 CLDN16 CLDN7 CLEC16A CLEC5A CLIC2 CLIC5 CLU CMKLR1 CNDP1 CNNM2 CNOT6 CNTNAP2 CNTNAP3 COL18A1 COL19A1 COL1A2 COL27A1 COL4A2 COL5A1 COL7A1 COL9A3 CORO2A CORO2B CORO6 CPAP CPD CPEB3 CPM CPT1A CSF1 CSNK1G1 CSPG4 CSTF2 CYP19A1 CYP26B1 CYP27C1 CYP2C19 CYP4A11 CYP4A22 CYP4F22 CYP4V2 CYP8B1 CYSLTR2 CYTH3 CYTH4 DACH1 DCAF13 DCC DCLK3 DCLRE1B DCUN1D5 DCX DDX21 DDX31 DDX60 DEF8 DGKZ DHX9 DLG2 DNAAF5 DNAJA4 DNAJC10 DNASE1L3 DNMT1 DNMT3B DOCK10 DOCK3 DOCK5 DOHH DOK7 DPF1 DPF3 DPY19L1 DRC4 DSN1 DSTYK DTD1 DUSP14 DYNC2I1 DYRK2 E2F2 E2F3 E2F7 ECT2 EDN2 EDN3 EFHC1 EIF3C EIF4A3 ELOVL2 EMCN EME1 EMILIN3 EML4 ENAH ENDOU ENPP2 ENSA ENTPD1 ENTPD5 ENTR1 EPHA2 EPHA4 EPHX2 ESR1 ESR2 ETS2 ETV4 EVC2 EVI2B EXOC7 EZH2 F2R F2RL1 FAAP24 FADS6 FAM167B FAM168B FAM3D FAM53B FANCA FANCD2 FARSB FASN FASTK FBLIM1 FBXO44 FCRL4 FEN1 FGB FGF9 FHIT FHOD1 FIGN FLNB FLVCR1 FLYWCH1 FOXD1 FOXD2 FOXK1 FOXM1 FOXN4 FPGS FRMD1 FRMD3 FSTL3 FTSJ1 FUS FUT1 FXYD6 FZD5 GABRA3 GABRB3 GALP GATAD2B GATM GBA1 GDF10 GDF11 GFI1 GFRA1 GGA1 GIMAP8 GINS2 GINS3 GINS4 GJA3 GJC1 GLI3 GMEB2 GMNN GMPS GNAI1 GNAL GNB1L GNE GNG7 GNPAT GNPDA1 GOLGA6L9 GOLGA8A GOLGA8B GPER1 GPR146 GPR180 GPR55 GPSM1 GPSM2 GPX2 GPX8 GRHL1 GRHL3 GRIA4 GRIN2A GRIN2B GRINA GRM1 GRM8 GSG1L H1-4 H2AC18 H3C10 HACD3 HASPIN HAX1 HDGF HECW2 HELLS HEPHL1 HES2 HES4 HES6 HHAT HHIP HIC2 HIGD1A HINFP HLTF HMGA1 HMGB1 HMGB2 HNRNPAB HNRNPH1 HNRNPU HOXA10 HOXA9 HOXC4 HOXC6 HOXD3 HPCAL4 HS6ST3 HSDL1 HSF5 HSP90AB1 HSPA1B HSPA2 IARS1 ICAM4 IER5 IFI30 IGF1 IGF2BP1 IGF2BP2 IKZF1 IL11RA IL1A IL2RA IL5RA IL6 IL6R ILF2 IMPDH1 INHBB INMT IPO4 IRAK2 IRF4 IRGQ ITGA11 ITIH5 ITPR3 JADE3 JAG2 JCAD JPH2 KAT2A KAT2B KCND3 KCNH1 KCNH8 KCNJ15 KCNJ16 KCNK5 KCNMA1 KCTD12 KCTD14 KIAA0513 KIAA1549 KIF13B KIF23 KIF24 KIF5A KIFC1 KITLG KLC2 KLC3 KLF2 KLF8 KLHL17 KLHL4 KLHL6 KLK11 KLK12 KPNA2 LARS1 LBX2 LCOR LEF1 LETM1 LGR5 LGSN LHX6 LIFR LIG1 LIMA1 LIMS3 LMNB2 LPCAT1 LPCAT3 LPIN3 LPP LRCH2 LRRC1 LRRC10B LRRC20 LRRC32 LRRC4 LRRK2 LSAMP LTBP2 LY6E LYVE1 MACC1 MACF1 MAF MAGI2 MAGOHB MALL MAP1B MARCKS MARCKSL1 MARS2 MAT1A MATN3 MAZ MCM8 MDGA1 MDM4 MED20 MED22 MEI1 MESP2 MEST METTL1 MFAP4 MFHAS1 MFSD6L MGAT4A MGLL MICA MID1IP1 MINAR1 MKI67 MLXIPL MMP10 MOV10L1 MPPE1 MRPL17 MRTO4 MSI1 MSI2 MSRB3 MTUS2 MUC13 MYBBP1A MYBL2 MYEOV MYH11 MYH14 MYLK MYOC MYOCD MYORG MYPN NAA25 NACC1 NAP1L2 NAT10 NAT9 NBEAL2 NCAPD2 NCF4 NCS1 NEBL NECTIN1 NECTIN4 NEDD4L NEFH NEFM NELL2 NETO2 NEURL1 NEURL1B NIPAL1 NLE1 NLGN4X NLRC5 NOC2L NOL4 NOL6 NONO NOP2 NOTCH3 NPTX1 NPY1R NQO2 NR3C1 NR4A2 NRAS NRP1 NSG2 NSUN2 NSUN5 NTAQ1 NTRK3 NUCKS1 NUDT5 NUP37 NUP42 OAS2 OCRL OLA1 OLFML2A ORAI2 OSBPL3 OSR1 OTUB2 OTULIN P2RX6 P2RX7 P3H1 P4HA1 PABIR2 PABPC1 PAFAH2 PAG1 PAIP2B PAK3 PAK6 PALLD PALM2AKAP2 PANK3 PAQR4 PAQR5 PAQR8 PCDH17 PCDHGA10 PCLAF PCLO PCMTD2 PCSK9 PCYOX1L PDCD11 PDE1B PDE8A PDK4 PDXDC1 PEDS1 PEX26 PFKFB2 PGGHG PGM1 PHF19 PHF21B PHGDH PI16 PI4KB PIGU PIK3CG PIK3R3 PILRB PITPNC1 PITPNM3 PKP1 PLA2G4C PLAAT3 PLAAT5 PLAU PLCB1 PLCG1 PLCXD3 PLEC PLEKHG4 PLK1 PLPP3 PLPP4 PLXNA1 PLXNA2 PLXND1 PMAIP1 PMM2 PMP2 PNN PNO1 PNPLA3 PODXL POLB POLD3 POLR1D POLR2D POLR3G POLR3K POPDC1 POU2F2 PPARD PPARGC1A PPIA PPIL1 PPM1E PPM1H PPP1R16B PPP1R1A PPP2R5D PRELID3A PRICKLE2 PRKCB PRKG2 PRMT3 PROSER3 PRR11 PRSS22 PSMC4 PSMD2 PSME3 PSME4 PSRC1 PTCHD1 PTGS1 PTPN14 PTPRO PVR PYCR3 PYGB QSOX2 RAB27A RAB30 RAB37 RAB3B RAB3C RAD51 RALGAPA2 RAN RANBP17 RANGAP1 RAPGEF3 RARS1 RASAL2 RASGEF1C RASL10B RASSF6 RB1 RBM12B RBM20 RBM28 RBM41 RBM43 RCAN1 RCC1 RCC2 RCL1 RET RFC2 RFWD3 RGS16 RGS18 RHOF RHOT2 RIMKLA RNASEH1 RND2 RNF144A RNF150 RNF152 RNF157 RNF8 ROBO1 ROBO2 RPL36A RPS21 RPTOR RRM2 RRP1 RRS1 RSAD2 RSL1D1 RSPO2 RTEL1 RTKN2 RTL8A RUNDC3B RUNX1 RXRA S100A11 S1PR1 SACK1F SATB2 SBNO1 SCAMP2 SCARB1 SCD SCIN SCML2 SCRIB SDK1 SEC14L5 SELENOI SELENON SEMA3D SEMA3E SEMA3G SEMA5A SEMA6A SERINC2 SERPINE1 SERPINF2 SERPINH1 SET SETBP1 SFMBT2 SH2B3 SH2D1B SH3BGRL2 SH3PXD2A SH3PXD2B SH3TC2 SHCBP1 SHOX2 SHROOM4 SIGLEC10 SIGMAR1 SIPA1L2 SIPA1L3 SIX4 SKA2 SKP2 SLC16A9 SLC17A7 SLC25A14 SLC25A22 SLC25A32 SLC25A4 SLC25A42 SLC2A1 SLC2A12 SLC30A2 SLC35D1 SLC36A1 SLC38A12 SLC39A3 SLC39A8 SLC4A2 SLC5A3 SLC5A6 SLC6A6 SLC6A8 SLC7A1 SLC7A11 SLC7A2 SLC7A6 SMAD9 SMC2 SMG5 SMO SMPD4 SMS SMYD1 SMYD5 SNAI1 SNAPC4 SNRNP70 SNRPD1 SNRPF SNX8 SOCS6 SOCS7 SORBS1 SORCS2 SORCS3 SOSTDC1 SOX9 SPAG5 SPIB SPIRE2 SPMIP4 SPPL2A SPRY4 SPTAN1 SRC SRCIN1 SREBF2 SRM SSPN ST6GAL1 ST8SIA4 STC1 STC2 STIL STK35 STX16 STX2 SULF1 SULT1E1 SUV39H1 SYNCRIP SYNGR1 SYNM SYNPR SYP SYT12 SYT15 SYT2 SYT4 TACC3 TAF1D TAL2 TAOK2 TAS2R5 TBC1D13 TBC1D16 TBX15 TBX2 TBX4 TCERG1 TCFL5 TCP11L2 TEAD4 TENT5A TESK2 TESMIN TFAP2C TFRC THOC2 THRB TIMELESS TIPIN TJAP1 TK1 TKT TLCD3A TLX1 TMCC3 TMEM101 TMEM120B TMEM151B TMEM156 TMEM25 TMEM41A TMEM67 TMTC1 TNFRSF11A TNFRSF13B TNFSF15 TNPO2 TNS1 TNS4 TNXB TOMM20 TOP1 TOX3 TP53INP1 TP53INP2 TP73 TPD52L1 TPSG1 TRIM28 TRIM29 TRIM36 TRIM65 TRIM9 TRMT2A TRPM5 TRPV4 TRRAP TSC1 TSC22D3 TSLP TTC22 TTC38 TTF2 TTL TTLL4 TUBA1C TUBAL3 TUFT1 TWIST2 TXLNB TXNIP TYRP1 UBD UBE2I UBE2Q2 UBE2S UBL4A UBR5 UBXN11 UNC13A UNC5CL URB1 USP2 USP21 UST UTP18 UTP4 VARS1 VASH1 VAV1 VAV2 VCF1 VCPIP1 VDR VOPP1 VPS11 VPS13B VPS8 VSIG1 VSTM2L WDR3 WDR4 WDR43 WDR62 WDR77 WNT2B WNT3 WNT3A WNT5A WSB2 XPO4 XPO5 XRCC2 YDJC YTHDF1 YWHAZ YY2 ZBED4 ZDHHC24 ZDHHC9 ZER1 ZMYND19 ZNF107 ZNF117 ZNF146 ZNF208 ZNF248 ZNF250 ZNF280B ZNF391 ZNF415 ZNF423 ZNF439 ZNF468 ZNF473 ZNF490 ZNF512 ZNF512B ZNF519 ZNF550 ZNF563 ZNF607 ZNF618 ZNF623 ZNF626 ZNF667 ZNF696 ZNF714 ZNF772 ZNF780B ZNF792 ZNF813 ZNF829 ZNF878 ZSCAN23 ZWINT ZZEF1

Column: Table_1.xlsx-Table_S7-Intersection_Among_the_Lists_of_Genes_of_the_cancer-related_KEGG_Pathways_and_the_Sponged_miRNAs_Target_Genes
Caption: tool was used to create graphs for the KEGG and GO analyses (20, 21). **S1**  Click here for additional data file
Genes (79): ABL1 ACE ALDH3B2 ARHGEF1 AURKA BID BMF CCT6A CD44 CDC14A CLU CNNM2 COL1A2 CORO6 CYP19A1 DCC DNASE1L3 DNMT1 DNMT3B DYRK2 E2F2 E2F3 EDN3 EME1 ETV4 FARSB FHIT FHOD1 FIGN FUS GLI3 GMPS GNG7 H2AC18 HHAT ID1 IGF1 IL6R IMPDH1 ITPR3 KAT2A KIF13B KITLG LEF1 MDM4 MYLK NCAPD2 NETO2 OSBPL3 PAK3 PIK3R3 PKP1 PLCB1 POLB RAD51 RB1 RET RFC2 RTEL1 SCARB1 SIX4 SKP2 SLC17A7 SLC6A8 SMAD9 SMG5 SNRPF SOSTDC1 SRC TERT TLX1 TP73 TPSG1 TYRP1 UBD WNT2B WNT3 WNT3A WNT5A
